Source: Rummagene, which extracts columns of genes from supplementary tables. Genes are given as human symbols even where the study used another organism, and not in the table's order.

Genes (18): CA9, CHAC1, CXCL8, CYP1A1, CYP1B1, EDN1, EGR1, FSCN1, GPC6, JUNB, KRT13, NREP, NTNG1, PDGFB, RBMS3, TENM4, TRIB2, UPK3B
Column: ijmsv22p4344.nxml-Table_1-Gene

Paper: PMC12595334
